Paper: PMC6721793
Source: Rummagene, which extracts columns of genes from supplementary tables. Genes are given as human symbols even where the study used another organism, and not in the table's order.

Column: elife-46007-supp1.xlsx-Sheet1-Lymphatic_Genes
Caption: targets that we could functionally study in both human cell culture and in zebrafish (**Supplementary file 1**)  List of lymphatic genes analyzed as putative miR-204 targets in both human and zebrafish
Genes (19): NFATC1 SOX18 ANGPT2 PROX1 PDPN MRC1 NRP2 FGFR3 CXCL12 VEGFC LYVE1 CXCR4 FOXC2 NR2F2 CCBE1 STAB1 MAFB JUNB SYK
